Paper: PMC11257082
Source: Rummagene, which extracts columns of genes from supplementary tables. Genes are given as human symbols even where the study used another organism, and not in the table's order.

Column: NIHMS1884879-supplement-MMC6.pdf-0-CKR1
Genes (6): DES PRY IFI27 CNN1 MYLK LIFR

Column: NIHMS1884879-supplement-MMC6.pdf-1-LTB_6
Genes (38): RAMP2 PI16 TPSB2 PHLDA2 G0S2 RGCC C1QA WFDC2 MMRN1 SRP14 EGR1 THBS1 MMP7 SERPINE1 ELF3 SOX4 MT1A GNLY IL1B CLDN5 CXCL8 CCL21 S100A9 SCGB2A1 MT1M CCL3 TFF3 IGFBP6 PAEP FOSB FABP4 CFD EREG CD69 FABP5 CCN1 NHERF2 VWF

Column: NIHMS1884879-supplement-MMC1.pdf-0-IGF1
Genes (5): SFRP1 COL3A1 MMP11 LUM MMP10

Column: NIHMS1884879-supplement-MMC5.pdf-0-SLC39A6COL3A1
Genes (17): SERPINF1 FBLN1 MMP2 PDGFRL DPT CFD S100A10 SFRP2 CCDC80 APOD CTSK C3 MGP IGFBP6 PGRMC1 PLAC9 PLTP
